Paper: PMC12037391 (part 2 of 2)
Source: Rummagene, which extracts columns of genes from supplementary tables. Genes are given as human symbols even where the study used another organism, and not in the table's order.

Column: DataSheet1.xlsx-Supplementary_Data2-Ageanno
Genes (602): GLUL, IL7R, HLA-F, CFD, MYBL1, NUCB2, ERAP2, LGALS2, LIMD2, DEF6, CTSC, HSPB1, CD3D, ATM, EAF2, IL16, HVCN1, ARHGAP9, IFI44L, FLI1, RNASET2, ATP2B1, CORO1B, SPI1, FCGR1A, LCP1, ISG20, SRGN, MPEG1, UNC13D, C1QA, VAMP5, ITGB2, CD52, LGALS1, GBP4, ADGRG1, IDI1, EGR1, DYRK2, UBXN11, C12orf75, FXYD5, GRAP2, CD44, ZFP36L2, P2RX1, SH2D1A, CXCR4, IFITM3, PRAM1, CD300E, MT-CO1, RASSF2, FGD2, HMOX1, ITM2C, LYL1, TPGS1, CLIC3, IL32, LY86, AKAP13, TM6SF1, TNFRSF18, ITGAL, ELOVL7, CTSD, LYVE1, FCER1G, DAPP1, HERPUD1, PRKCD, DPYD, NHERF1, PRDM1, NEXN, CD68, APOBEC3G, CIB1, IGFLR1, MTPN, S100A4, H2BC12, CYFIP2, GSTP1, HSPA8, DBI, NRG1, SMPD3, SPON2, CD3G, GPR171, HLA-DPA1, CCDC69, UQCRQ, EMP3, PTEN, GPR183, SERPINB1, LILRB3, GBP1, HMG20B, CD3E, ODC1, GNG2, FCGR3B, SPN, ICAM2, PHB1, ZAP70, RGS10, CD5, SORL1, CXXC5, HBA2, BST1, AFF3, RNASE1, STXBP2, ACP5, DPYSL2, LILRB4, TPM2, FNBP1, PMAIP1, UCP2, FUOM, IL18RAP, NKG7, PTPRE, FGL2, TSPAN13, TMEM176B, ALOX5, EMD, CD79B, CYBA, BST2, AKAP19, CEP78, FRMD4B, ARL4C, HACD4, AGTRAP, SLC31A2, TRIM58, CDKN1A, RGCC, TES, JUNB, SKAP2, MKNK2, NFKBIA, CAMK4, RASGRP1, TNFRSF13B, LGALS9, HNRNPD, S100A8, SYNE1, CRIP1, SYNGR1, RCAN3, DUSP6, ALDH1A1, CD37, APP, CD86, APC, ZFP36L1, PSMB9, MIF, LGALS3, CYP1B1, CCR7, PPP1CA, PDLIM1, PIK3AP1, PAG1, CXCR3, MARCKSL1, FKBP11, FCER2, FAM110A, CD2, HAMP, MAX, MAP3K7CL, FCER1A, SULF2, CD247, LITAF, PATL2, LAPTM5, XAF1, LRRN3, TPM3, SGK1, SCPEP1, NPC2, MYO1G, IFI6, CD22, AMFR, PRDX1, STAT3, HCST, HBA1, PCDH9, A2M, CFP, DUSP2, CA2, MS4A6A, SUSD1, ITGAE, PARVG, SLCO3A1, HK3, IL2RB, YBX3, ARHGAP30, GPX4, TSPAN32, S100A9, LBH, CH25H, ANKRD44, HDAC1, OAS1, CDC42, IRF8, TREML1, SECTM1, FGFBP2, B2M, LTB, LGALS12, IFITM2, TCIRG1, FTL, PSMB8, KLRB1, CAPG, APOE, HCK, LY6E, SPTSSB, TRABD2A, FXYD7, NICOL1, MT-ATP8, S100A11, NCF1, PLEKHA2, ZNF106, SLA, IL6R, JUN, GMPR, MT-ND2, ANXA1, TRIM22, ENTPD1, HLA-DQA2, HCLS1, GMFB, CKB, MT-CO2, PLD4, TCF7, ESAM, CLIC1, TNFRSF1A, CASP1, S100B, HLA-G, TSC22D3, GZMA, TXN, SELPLG, HIPK2, BASP1, SAMD3, CTSW, TPPP3, RASAL3, CLDN5, SMAP1, DENND2D, CD27, PARVB, HMGB2, PPP1R14A, VSIG4, BCL2A1, GYPC, STK17B, PLPP5, FAABTP, INSIG1, TUBA4A, CD4, LYZ, CHST2, ITGB7, MAP3K8, RPN2, CTSH, RGS1, PRSS23, ERP29, PTPRS, TMEM123, ZFP36, TMC8, MT1E, BANK1, H2AJ, SH3BP1, FOS, HLA-DMA, LCK, CXCL16, EVI2B, SELL, TNFRSF14, RALGPS2, PTPN6, AP1S2, MZB1, POLD4, MS4A1, HLA-DRA, JAML, SLC11A1, CD74, FGR, CYB5R3, SNAP23, BHLHE40, ALOX5AP, MT-ND3, ABLIM1, BTK, C1QB, DAB2, PTGDS, SPARC, POU2AF1, ANXA2, SRC, DRD4, STX11, MX1, MYO1F, IFI30, SUB1, SUSD3, CEBPB, CLN8, MNDA, IRS2, RCSD1, STRBP, TNFSF13, LRRK2, PLCB2, SH3BP5, NIBAN3, KLRG1, MT-ND4, CD19, PYHIN1, KCTD12, HBB, ELOVL5, PLEK, ID2, CCNG2, CD69, ZYX, TNFAIP2, GZMM, CST3, CD9, RAB27B, CST7, CNN2, ASCL2, FPR1, HLA-DQA1, ITGA4, AIM2, PIP4K2A, SEC11C, GRN, THEMIS2, RETN, LMNA, CSF3R, JCHAIN, FCGR3A, VNN2, TYMP, CLEC10A, CD14, NR4A2, HLA-DRB1, TUBA1C, ARRDC3, HSP90AA1, MT2A, NAMPT, PTPRCAP, IGSF6, TREM2, TYROBP, AAK1, DOCK10, LSP1, SQSTM1, LPAR6, JUND, LCP2, KLF2, MEAF6, XPA, CLEC7A, MSR1, ADAM28, MYL9, SLAMF7, HLA-DPB1, CD79A, MS4A7, ISG15, MT-CYB, BTG2, CORO1A, TXK, IER5, CDC42EP3, PARP1, CSF2RA, VCP, IRF7, REXO2, DMTN, ABI3, TBC1D10C, TTC39C, PTPRC, CPNE5, OSBPL8, RUNX3, STK10, ARPC1B, VAMP8, IRF1, TLR4, CYBB, FCGR2A, SH2D2A, IL4R, FERMT3, PHACTR1, CD48, HIGD1A, DDIT4, IKZF1, HLA-DQB1, APEX1, SASH3, DOK2, PRKCA, CD8B, NFKBIZ, FCN1, KIF20B, MT-CO3, MT-ND5, PLAAT4, PPM1N, A1BG, NRGN, PRF1, IQGAP2, EZR, XRCC6, CD8A, PIN1, APBB1IP, ARHGAP24, MT-ND1, TSPO, GBP5, MT-ND4L, TAGLN2, CD99, CANX, RHOA, C3AR1, GZMK, ADGRE5, HSPA5, SYTL1, CDKN1C, HES4, PRKCB, SLC2A3, FAXDC2, GLIPR1, TMEM176A, HSPA1A, DDAH2, LRRC25, PAK1, CD72, SERPINA1, VMO1, PLP2, SNX10, CTSS, FMNL1, MACROD2, SH3KBP1, MBP, PDIA4, INSR, C1QC, DNAJB1, FCRL6, TSTD1, ITGB1, MT-ND6, WAS, HOPX, IGFBP7, ARHGAP4, IL10RA, SMIM5, MT-ATP6, GPBAR1, SHTN1, CD36, H2BC11, TNFSF4, APOC1, IL2RG, IFITM1, YWHAZ, LAT2, ARHGDIB, GZMH, THEMIS, TNFRSF1B, RGS18, HLA-B, PDGFA, TRAT1, TAGAP, TIGIT, FCMR, CEBPD, GNLY, ETS1, BLK, VIM, PTPN11, CPVL, LILRA6, OAS2, APAF1, ID3, TTC38, TESPA1, HLA-DRB5, EVI2A, ADAM8, ANKRD36C, SERPINF1, LEF1, APOBEC3C, ARRB2, SCIMP, EEF1A1, THBS1, RAC2, LILRA5, PDE5A, SPINT2, CPNE1, IRF5, CD7, VCAN, P2RY14, MYBL2, TMEM140, EPSTI1, LILRB2

Column: DataSheet1.xlsx-Supplementary_Data2-Gene_Cards
Genes (1372): OXT, PDX1, EFEMP2, GDF15, TGFBI, ACVRL1, ETFDH, FOXC1, PSMB8, RXRA, PLAUR, POLD1, G6PC1, GUCY2D, CASR, CYP17A1, NF2, MAGEL2, OPA1, MAPK3, KMT2A, KCNQ2, HSD11B1, IFIH1, ADRB3, KCNQ1, NEU1, ESR2, AIRE, ITPR1, LTF, CLN3, CDC73, WNT5A, LRRK1, NR0B1, PROM1, HPRT1, CGA, TRPV4, RLBP1, MTHFR, C9, ERBB2, HNF1B, JUN, SATB2, PMM2, ACTB, GABRD, SOST, MVK, DBH, EHMT1, TOR1A, FLG, CHCHD2, IL13, PARP1, HADHA, FGB, TFAM, NPY, PKD1, THBS1, GLA, GLB1, CEP290, THRB, HAMP, RARA, IFT140, POLR3B, NOS2, GRIN2A, GLI1, BCL2L1, IGF2R, DPP4, CHMP2B, SLC6A4, MSH6, PMS2, IL6, POT1, MGP, SLC20A2, COL4A5, CYP3A5, RHO, TSC2, ARID1A, LPA, SOS1, PIK3CG, RPGR, CDKN2A, ANO5, COX5A, MIP, CYP2C9, SNCA, ADAM10, CD274, EP300, CD34, AIFM1, DSC2, POLR1C, PMS1, KCNV2, CERS1, NDUFS4, F2, CD46, GNAS, PROKR2, PNPLA2, LRP2, NOG, MYCN, HSD17B10, PER1, MYH9, KCNJ2, EPHX1, SMN2, FOXO3, ITGA2, ACVR1, NPPB, SERPINA1, CD14, DHFR, FXN, MFN2, MIF, TMEM106B, POLR1A, PRF1, CLU, PHGDH, MEFV, UCP1, TNFRSF11B, SERPINE1, LOX, PLG, TP53, NOD2, HBA1, FOXG1, MSH2, B2M, BIRC5, WRN, SERPINF1, EDN1, MDM2, BMP2, SLC2A4, FLT3, LOXL3, CDK1, FANCA, AIPL1, POLR3A, ASXL1, POU5F1, RUNX1, PEX1, PKHD1, GRIN1, GREM1, CCL3, OPTN, PIK3R1, RBFOX1, KLK3, MEN1, VEGFA, SURF1, CHD7, CD79A, IL1RN, MAF, MT-ATP6, HSPA9, STAT2, RECQL, ATXN3, NF1, OFD1, TET2, COL2A1, EIF2B5, LEMD2, NBN, ATR, DRD3, TCAP, HIF1A, BRIP1, HTR2A, SDHB, CACNA1C, SLCO1B1, SLC12A3, VLDLR, TUBB3, SLPI, SCN2A, ABCG2, PLA2G7, DRD5, HSP90AA1, TNFSF11, GGT1, CBS, ALB, HFE, BAP1, TMEM43, CACNA1A, DLG4, TREM2, RARB, TNC, VTN, RECQL4, ADRA2B, CCL2, MLH1, ENG, PIK3CD, MAPK1, CD28, FUS, TFAP2A, FGFR1, FIG4, MATN3, ARMS2, PTPRC, MBL2, DCN, HTRA1, CYP1A1, PRKDC, CREB1, C4A, AGK, CX3CR1, HUWE1, RB1, NPHP1, A2M, GSK3B, IGHMBP2, YAP1, DAPK1, NR1I2, ITGB2, SQSTM1, BRCA1, GDAP1, LRP6, IGFBP3, CHEK2, COL4A4, TTR, SMN1, TUBA1A, SHBG, KL, GCG, GAD2, TSHR, AVP, LRP5, SUFU, DNMT3B, CHRNA1, FGF3, MAOA, CRHR1, KNG1, CDH23, ADRA2A, TGFB1, AGER, NEUROD1, WNT3A, CTSD, TPO, MTM1, PDCD1, ALDH18A1, CYCS, ACAN, SYNE1, RAI1, CNR1, SGSH, IGF2BP2, SLC6A3, RUNX2, PTHLH, IL3, TNXB, PTGS2, APEX1, ADAR, ALS2, RAD50, SMARCA4, SLC22A5, FANCD2, COL4A1, ABCB7, REST, ADAM17, CDK5, GAST, NFE2L2, PINK1, KLF4, CD40LG, MCPH1, AXIN2, CHAT, NGF, DCLRE1C, MMP8, MYO7A, BCL11A, DCX, USH2A, CFHR3, PTGS1, CD59, GABBR2, SPG7, CCND1, GCK, SGCE, ERCC1, PMP22, TARDBP, PAPPA, MYOC, XYLT1, MTR, IL4, ITGB3, DNM1L, PDYN, NFIX, GABRA1, ERCC6, RNASEH2A, MBP, SMARCA2, CFHR1, PITX2, BGLAP, TGFB2, NDUFV1, FOXP3, SLC6A8, MEF2C, SOD3, ARID1B, POR, HGF, TG, PAX6, XPA, CSF3, PTH1R, BEST1, AKT1, SETX, RS1, PEX6, GJA1, TYROBP, SOCS1, MMP2, TP73, GORAB, NPHP3, CYP2D6, HMBS, PNPLA6, MSTN, REN, CFH, MC4R, TF, NAMPT, SST, CYP27A1, PANK2, BCL2, TOP2A, IL5, TPMT, ACTC1, ANGPT2, ZAP70, RAD51, RORA, IL23R, DLX3, CDH2, KRT5, DCC, VCAM1, RPE65, APOA1, TBC1D24, ALAD, FANCC, FGF8, PAX4, NPM1, NFKB1, TYR, PIGA, G6PD, MUC1, UNC45B, PAH, PECAM1, STAT1, ADA, CLN6, SPP1, FHIT, HDAC4, CSTB, NLRP3, SRCAP, MYH7, KIF5A, SUOX, TFRC, MITF, SPATA7, BTK, ACE, PCSK9, ATP1A2, DYRK1A, CASP3, ERBB3, EDNRB, CHCHD10, FKTN, CFI, IL12B, POLE, NSD1, FGFR2, LOXL1, RNASE3, FSHR, XRCC3, MRE11, PRRT2, SETBP1, GDF5, MYL2, OXTR, BSCL2, NPHS1, CHRNA7, SOX9, TLR9, CLCN1, ACHE, POU1F1, KRAS, FASLG, TGFBR2, SRD5A2, CNTNAP2, NAGLU, HMGA2, KCNA2, TTN, AIP, TKT, ALDH1A1, ABCC8, LIG4, SNRPN, GPX3, CAMK2A, KCNMA1, BARD1, NRP1, SRC, SIRT6, ERCC8, ELANE, MAP1B, HLA-DPB1, FOXP2, PON2, WWOX, FGFR3, MMP13, TXN, DNAJC5, THPO, APOH, BAX, TNFRSF1A, FTL, PHOX2B, MT-CYB, GRB10, UCHL1, SELENON, ALDH5A1, THBD, HGSNAT, LCN2, POLGARF, PLAU, RPS27A, RYR1, SLC25A13, GALC, KISS1, STK11, RETN, GHRHR, MANBA, GAL, AKR1B1, GLUL, ALMS1, PPARGC1A, TLR7, CSF1R, MKRN3, BCAP31, C2, AKT3, EYS, NR1H2, IKZF1, RNF216, HEXB, FN1, CDK2, ERCC4, SOX3, CPT2, GSN, CFB, HSP90AB1, PRKCA, PER2, BLM, CEBPA, VSX2, GLUD1, GLI3, SPTAN1, ALK, PLA2G6, GPT, NQO1, COL3A1, SOX2, GALT, DMPK, IGFBP5, BACE1, MFSD8, IL4R, PROC, CYP19A1, F13A1, SUCLA2, SOD2, FOS, RBP4, PROS1, JAK3, PSEN1, SLC30A8, LTBP4, ABCB1, AGL, IRS2, ZEB2, GRIA1, SERPINC1, NKX2-5, THAP1, SLC16A1, DSG2, CYP27B1, CXCL10, TMEM70, DCTN1, NTRK2, DDOST, BMPR1A, CHI3L1, AURKA, DRD4, MTOR, CBL, AMACR, SHH, ABCA3, SMAD3, ABCC9, SLC1A3, FBN2, SCARB2, GJA5, DSP, ACADVL, SYNJ1, SCN10A, CCL11, FANCM, GATA4, ADCY5, SIRT1, ABCB4, RRM2B, ATP7A, AMH, IL2RB, FABP3, SCN5A, LEPR, JAK2, NR3C1, NOTCH2, PYGM, TPP1, MYH6, IGF1R, HTT, ENO2, CP, CCR5, HLA-B, TMEM38B, MAPK8, GCH1, PRKN, IDS, TYMP, NPPA, ADH1B, VIP, APTX, MTRR, SIRT3, COMP, ACADS, EIF2B4, SACS, KDR, ENPP1, CHRNA4, OGG1, ALDH2, VIM, DSPP, INS, C3, CD4, MME, DNAJC6, COL5A1, SLC25A4, CEACAM5, TWIST1, DNMT3A, BMPR2, DISC1, HLA-DRB1, TBP, BRAF, ERBB4, PPT1, PTS, GABRB3, LONP1, HMCN1, APC, EXT1, FGA, LRP1, PRL, SCN1A, WDR45, F5, MAPK14, MTTP, MMP3, F7, NPHS2, CYBB, UGT1A1, NKX2-1, CACNA1G, IFNG, S100A8, RTEL1, CHRNB2, IDO1, WFS1, PCNA, FLNC, MMP14, SCN1B, IL2RA, HLA-A, SORL1, LCAT, SCN4A, HSPG2, KARS1, GRM7, FH, ELOVL4, TP63, LIPA, FBN1, KRT19, FAS, CCR2, TCF4, STUB1, HSPA5, SYNGAP1, LTA, CFHR5, CTSF, NDUFV2, CYP11B2, TERT, TPM1, HTR1A, OCA2, MMP1, ATP6AP2, DEPDC5, NTRK1, MECP2, PTCH1, ARSA, EGF, BECN1, OCLN, C5, BCR, PON1, GSTP1, ASS1, ITGA2B, CSF2, GDF11, FCGR2A, ABHD12, CCND2, FOXO1, FMR1, EIF4E, VHL, TLR4, PKD2, HCRT, ACP5, PGK1, SOX10, EYA1, SETD2, PRPF8, B3GLCT, HLA-G, NRAS, MGMT, QDPR, ABCA1, HDAC6, FLT4, PAX2, APOA5, TYMS, GJB1, LAMA2, HSPD1, CDKAL1, TGFBR1, CDKN1C, VEGFC, ABCC6, FBLN5, GAA, GFAP, GHR, GATA3, PIK3CB, SUMF1, HHEX, COG2, HELLS, FABP2, NCAM1, IL18, SERPINA7, GBE1, XRCC4, SELP, LAMP2, TBK1, COMT, POMT2, CYP2B6, TREX1, MMP9, DDC, NAA10, GATA2, AFG3L2, TUBB, TNNT2, DNA2, FGF2, SMAD2, IDH2, MAOB, SULT1A1, ESR1, F8, PSAP, PDGFRB, BBS10, DNM2, PDGFRA, APP, COL6A3, ABCB11, APOE, AGTR1, ACADM, STAT3, NOS3, TACR3, IL12A, L1CAM, YY1, PSEN2, PVALB, S100A9, CDK6, XRCC2, CXCR3, OPRM1, SELE, CDH1, GABRB2, SPARC, HP, XRCC1, SCN9A, PAFAH1B1, WNT1, GHRH, IL2, TWNK, PALB2, MED12, ACE2, IGFBP2, ATP1A3, BMP6, CYP1B1, DPYD, AFP, XIAP, WT1, GNB3, IL15, SOD1, MUTYH, SLC25A24, GH1, GRN, IGFBP1, IDH1, TGFB3, TLR2, HEXA, CLOCK, CRYGS, IGF1, IL1A, NAT2, KCNJ5, GSTT1, TNNI3, NEB, PRDM13, IL6R, KITLG, HNF4A, PEX2, MAP2K1, AARS1, ITGAM, CAT, C9orf72, NR4A2, MT-ND2, AUTS2, JAG1, ABL1, DMD, PCSK1, LMNA, RYR2, SBDS, SAMHD1, CCK, CD44, MUC16, PIK3CA, GDF6, ANG, STAT4, CSGALNACT1, KDM6A, RPA1, POLG2, FSCN2, ADAMTS17, HBB, VPS13B, SC5D, PLOD1, CRP, GRIN2B, MYC, ERCC2, F9, DKC1, IRS1, LEP, GABRG2, CASP1, CYP11A1, CYP1A2, GHRL, APOC3, CYBA, CASP8, SYP, RNASEH2C, HSPA4, GRIK2, CLN8, GPC3, PRKAR1A, TLR3, CHMP4B, PRKG1, VRK1, NOTCH1, KRT7, CEP97, OTC, RELN, ICAM1, GALNS, EZR, OTX2, ASAH1, KCNH2, ANOS1, NPC2, RAC1, RPL36A-HNRNPH2, FKRP, LMX1B, ARSB, HSD17B4, RET, HMOX1, SLC1A2, PPARG, MKI67, UBE3A, MAPT, CDK4, IL10, HTR3A, DYNC1H1, NPC1, ELAC2, PGR, CCN2, NPR3, RAF1, DHCR7, KCTD7, EZH2, CDKL5, SERPINA3, ATN1, HLA-C, SDHC, APOB, FGF23, TCF7L2, MYH11, IDUA, CTSK, CAPN3, CRH, ACTG1, RNASEH2B, IFNA1, BRCA2, PKP2, CRX, CHM, SLC16A2, EIF4G1, NR5A1, RBBP8, PCDH19, ALPP, CDC42, GCDH, EHMT2, IL1B, VDR, LZTR1, IL33, JUP, GC, KCNA1, NHLRC1, LIPC, LMNB1, SMARCB1, PCDH15, TRPS1, ABCA7, SCN8A, CNGB3, BUB1B, ADRB2, SPR, IL1R1, TH, FLT1, ATP13A2, FLNA, GNRHR, HSD11B2, CST3, NOTCH3, SMPD1, GSR, EPO, HAVCR2, ETFA, PRDX1, NPPC, MBD5, KMT2D, CNGA3, CXCR4, ACTA1, COL1A1, PRNP, NEFL, SMC1A, MYD88, DES, CSF1, MAP2, PDGFB, TOMM40, ARG1, RAX2, SLC26A4, TIMP2, GJB2, KCNQ3, POMC, VKORC1, ATG5, ADIPOQ, PYCR1, CTNS, NOS1, VCAN, TAC3, ADGRV1, FHL1, PLP1, MPO, EIF2B2, ERCC3, KRT14, EGR2, FUCA1, HMGB1, VCP, SERPING1, ANGPT1, FOXL2, VCL, CXCL12, SKIC2, LYST, TNF, DICER1, SLC2A2, ABCA4, POLH, KIT, CDKN1B, ITPA, FSHB, EPCAM, TCN2, CYP2C19, ZMPSTE24, SIGMAR1, DLK1, EXT2, TUBGCP6, TNFRSF11A, SLC19A1, HJV, LGALS3, BIN1, GMNN, UCP2, CTNNB1, PNKP, RAD51D, PRKAG2, NRXN1, PDHA1, POLG, CYP3A4, PROP1, CDKN1A, GAMT, GNPTAB, KCNE1, HRAS, GAD1, PLEKHA1, TSC1, COL6A2, MPL, SMO, SELL, CFTR, FANCI, KISS1R, COL11A1, SDHD, AGT, ALPL, CCL5, HTR2C, AKT2, EPHA2, DNMT1, TUBB4A, TEK, PTEN, RASSF1, GATA6, FTO, AGTR2, FLNB, BAG3, PAX3, SPTLC1, INSR, CD36, GPX1, HSPB1, AHSG, SUCO, ATXN1, MC1R, NR3C2, GATA1, CD40, PGF, AGA, AR, AGRN, GUSB, SDHA, MAN2B1, DAO, SLCO2A1, PPARA, PARK7, PCNT, HTRA2, MMACHC, GDNF, TIMP1, COL18A1, MET, SPAST, EPM2A, MB, TIMP3, NGFR, PTPN11, SCARB1, MYBPC3, DRD2, TNFRSF1B, ADM, PTPN22, CXCL8, APOA2, POLR1D, PRPH2, UMOD, VWF, STXBP1, CAV1, MMP7, BBS1, GNE, SLC18A2, PDE4D, IL17A, RHOA, CYP21A2, PRPS1, IGF2, COL1A2, LDLR, EIF2AK3, DAG1, NFKBIA, ADH1C, ATRX, SULF1, C11orf65, ERCC5, SPG11, CLN5, BCHE, HLA-DQB1, HNF1A, CACNA1H, IFNA2, TUG1, SMAD4, DONSON, RAD51C, CAV3, TK2, STAR, HMGCR, CD55, HLA-DQA1, BMP4, ATM, COL4A3, XPC, PTH, NRG1, MT-ND1, OLR1, DRD1, MPZ, FKBP5, GLI2, MFRP, GAPDH, ATL1, ANXA5, CYP24A1, S100B, ATRIP, IFT57, EFEMP1, LHCGR, ARX, LPL, ADAMTS9, ABCC1, FOXP1, HSPA1A, CRYAA, TGIF1, LRRK2, IL7R, KCNJ11, COL6A1, CRB1, CTNNA1, ABCD1, CYP2E1, GPHN, XDH, ATP7B, CETP, TRAIP, ASPM, EXOSC2, KCNT1, SNAP25, CACNA1S, CHGA, COL9A2, GBA1, POMT1, CTSB, SHOX, C4B, SCO2, GNRH1, CTLA4, SLC2A1, PIK3C2A, AHR, SLC17A5, BDNF, EXO1, GSTM1, LBR, F3, ATP6V0A2, TIA1, ROS1, STAT5B, MAP2K2, CALCA, CREBBP, EGFR, FLCN, CRYAB, ADAMTS13, CRYBB2, MAPK10, ATXN2, ELN, DYSF, COL11A2, PLAT, CDKN2B

Column: DataSheet1.xlsx-Supplementary_Data3-AIDEGs
Genes (519): KRT5, SH2D1A, PTH1R, SPI1, MVP, MME, KCNQ1, PEX1, DSC2, TLR5, NALCN, PIGA, PRKAG2, PCK1, TNFAIP2, SASS6, ARL4C, ADA, PRAM1, GLA, GM2A, PRKCH, TPP2, BBS2, ADAMTS1, MMP9, ATP5PO, HPRT1, DUSP2, NLRP3, DUSP3, STXBP2, UCHL1, SP1, MYO5A, TNFRSF1A, DLAT, HK3, AIM2, ADM, ACTA1, PRMT6, ATP2B1, L2HGDH, CDC45, TTC21B, SERPINF1, UMPS, CDKL5, WAS, MET, SCO2, LILRB3, ID3, F2R, TMEM126B, ATM, NFKB2, DDAH2, BRCA1, FBXL4, SIL1, GSTA4, ADAM8, HSPA1A, NLRP12, ARRB2, CXXC5, CSNK1A1, RPS27A, SAG, AGTRAP, SLC19A2, COX20, ANXA1, SMN1, ARHGAP9, GZMB, NDUFS4, SLC12A2, MBP, ARSA, RASGRP1, MATR3, LOXL1, MCM7, SLC11A1, RPS6KA6, CR2, LILRB4, RAD21, TALDO1, PECAM1, CYP4F2, RNASET2, NGLY1, PNPLA6, IL33, PPP2R2B, PXDN, PSEN1, PTPRS, IGF2R, STAT1, PHKA2, HNRNPA1, FXN, CTSD, TSTD1, FASLG, RPA1, FGR, CD8A, MKNK2, CYCS, NEU1, SBF2, ABCA7, KIF20B, RAB39B, SLC25A4, CFI, FCRL6, SIRT7, GALK1, IREB2, CD7, SERPINA1, HLA-A, NR3C2, CSF3R, SOD1, CANT1, CPOX, UNC13D, APAF1, EVI2B, ERRFI1, BCL6, DPM1, LRRN3, ABCG1, NADK, GSN, CYP1B1, STRBP, ACAN, NDE1, CD86, CHEK1, NOD2, LILRA6, SLCO1B1, ZYX, CD46, SMAD3, ADAMTS10, DKC1, PLP1, PLEKHA1, MSH2, SEC11C, MBL2, ATP7A, MAPKAPK5, SORL1, USP1, SLC2A1, ALOX5, RBP2, GPR171, FLI1, EPAS1, PSMD14, ELOVL4, TRIM8, LILRB2, ARHGAP30, DNAJB1, NOG, FCGR2A, IRF1, GHRL, WRN, INS, JAK3, TLR2, GNA11, MEF2C, SPTLC1, SECTM1, OPTN, PREPL, FANCD2, MPDU1, CD3D, TXK, BLM, GGT1, TET2, ITM2C, SUMO1, STK40, AGER, NOTCH2, TIMP2, CASP3, PMS1, SULF2, IFITM3, FPR1, CXCR2, PLG, ISCU, LYST, NCAM1, SLC19A1, TNFSF13B, VAMP5, TACC3, NINJ1, GRB10, DNM2, ADH1C, CDC73, UBTD1, MMAA, FCN1, PLCB2, PARK7, CD300E, AUH, DENND2D, RAD50, ARHGAP24, NOS1AP, ALG2, CXCL1, CDKN3, YY1, BAX, IGF1, PIK3CG, PRKCD, VDR, MEFV, CRYGD, DCTN1, DNAJC13, CD69, GTF2H5, LGALS9, LRRK2, PYHIN1, PICALM, DMXL2, ALG13, HGF, CTSS, ASPH, PTS, LAMC1, IL1RN, ECE1, BFSP1, CDC42EP3, C9orf72, NKG7, ITPK1, CAMTA1, MFF, S100B, HIGD1A, PLAGL1, DISC1, GNG2, PDCD10, INSIG1, SUCO, CELF1, REXO2, WNK1, SCIMP, PSAT1, CFP, PLA2R1, SLC12A6, BCKDHB, PEX3, HNF1A, CPT2, CR1, KCNN3, CBS, DLL3, CNTNAP2, HPGD, MLH1, PIK3CD, TKT, OCLN, BRAF, ELANE, SLC52A3, PRTN3, RAG1, CYP27A1, LILRA5, ATG5, LITAF, NICOL1, NIPA1, SUB1, SYK, IER3IP1, FLT4, LCN2, GZMA, AUTS2, SLC25A12, LAMP2, SCN3B, KCNA3, IL10RB, FHL1, SPIN1, MYO1F, HCK, LRRC25, XBP1, AHI1, KLRB1, BTG3, CRBN, EPCAM, CEBPA, LPA, DYSF, CCR1, CLN3, MATK, GMNN, MAFB, YPEL3, VEGFA, RBP3, MAP3K7, EXT1, GCLC, RXRA, RAD51C, ALPL, CTSA, ABCA1, PRDM8, VPS13A, SRSF1, PRNP, TYMP, MAGOH, RPL15, NFKBIZ, RETN, AR, CLIC3, MYBL1, UQCRQ, NPM1, CEP78, MAP3K5, CD14, TNFSF13, PDP1, TNFSF10, SAMD3, FGD2, NANOG, MALT1, MICA, IFITM2, CEP290, MDH1, POU5F1, DOCK10, TOP1, IL1R1, JUND, GLUL, TCF7L2, FAM111A, RRM2B, LARS2, GRB2, MYD88, RBPJ, GPBAR1, P2RX1, TIMP1, CDKN2AIP, EPOR, BEST1, ZNF106, STAT3, CNN2, TYROBP, SCPEP1, ID2, KDM6B, NUCB2, TLR4, MUC1, LEF1, IL2RB, HSPA1L, FANCM, DNAJC5, CST3, EEF1E1, TMEM127, FCGR1A, MXD1, ETV6, HCN4, VEGFB, CHRNA1, STX1A, CHST2, NOTCH1, PURA, ADD3, ENTPD1, DMRT2, EIF4E, GNAQ, FCGR3A, GSTM3, VCAN, CEBPB, PLAUR, KCNJ2, ABLIM1, TCF4, COASY, CHUK, NAMPT, DSG2, ADAMTS17, ICAM1, RGCC, KRAS, HINT1, THAP1, KMT2D, RPGRIP1, DPYD, TNF, FLT3, SELP, C5AR1, SORT1, DYRK2, KRT18, SOCS3, DPY30, EXOSC8, DBI, TMEM106B, FEN1, SLC2A3, CSF2, FMNL1, VENTX, DIP2C, POLG2, TOP2B, IL6R, ICOS, TNFRSF8, GK, GATM, COL9A2, BST1, MRPS22, AGPAT2, MYBPC3, CXCL16, F5, KLF4, ALOX5AP, STX11, TMEM140, CBL, NCF1, PEX12, KAT6A, NEK6, LDLR, LTF, SUCLA2, IFT172, UMOD, TSPAN13, ANO10, HADH, AGL, MPO, GPC6, CLCN7, TNFRSF1B, DNAJC3, STAT5A, CAPG, PARVG, KCNE1, TMEM43, CSF2RA, CCR2, MOCS2, PIK3C2A

Column: DataSheet1.xlsx-Supplementary_Data3-UP-AIDEGs
Genes (293): COL9A2, MPO, ADAM8, NCF1, FCN1, ADM, EVI2B, MEFV, CD14, TNFAIP2, IL1RN, VAMP5, SCPEP1, CSF2, BST1, CNN2, TIMP2, NFKBIZ, CST3, TLR2, DUSP3, NDE1, MAFB, NICOL1, LILRA5, CYP27A1, CLN3, PRKCD, ARHGAP9, TNFRSF1A, PRKAG2, CBS, TYROBP, FHL1, MMP9, SERPINA1, RXRA, ETV6, ALOX5, AIM2, MXD1, DSG2, CBL, ICAM1, PRTN3, PSEN1, PARVG, HGF, CSF2RA, ZYX, MBL2, TET2, VENTX, SECTM1, LTF, SBF2, ABCA1, CDC42EP3, CAPG, PRDM8, FANCD2, STX11, PIK3CG, LITAF, DPYD, NOTCH1, MKNK2, EPAS1, KCNJ2, CYP1B1, AGER, BCL6, FCGR1A, MAP3K5, MYO5A, NEK6, MBP, SCO2, MME, TLR4, TMEM127, DSC2, RBP3, ARHGAP24, TRIM8, HSPA1A, HK3, CDC73, WNK1, PLCB2, TNFRSF8, ARHGAP30, ARRB2, SP1, SLC12A6, TCF7L2, NOTCH2, ADH1C, NOS1AP, HSPA1L, KCNQ1, FGR, CEBPA, IGF2R, SIRT7, FCGR3A, MVP, CFP, SOCS3, PLAGL1, TMEM140, IFITM2, WAS, MPDU1, LOXL1, UMOD, COASY, TOP1, HLA-A, SLCO1B1, CCR2, VEGFA, POU5F1, ABCG1, CR1, ATP2B1, KRAS, VCAN, SYK, ATP7A, LYST, LILRB4, SCIMP, BEST1, TNFSF10, LILRA6, ECE1, FGD2, CLCN7, ELANE, GK, SORT1, GM2A, MYD88, FMNL1, RBP2, GGT1, LRRC25, TNF, MUC1, CELF1, AGTRAP, SPI1, ITPK1, RRM2B, GRB10, CXCL16, IRF1, CTSA, GPBAR1, ALOX5AP, TACC3, KMT2D, C5AR1, HCK, NLRP12, JAK3, LAMP2, NADK, STAT5A, NFKB2, GRB2, LILRB3, MYBPC3, CANT1, LGALS9, FPR1, NAMPT, CRYGD, DNM2, NINJ1, IL1R1, TIMP1, DISC1, KAT6A, CFI, PRAM1, ACAN, TMEM43, ABCA7, RNASET2, PNPLA6, F5, IFITM3, FLT3, ANO10, AGPAT2, STAT3, FAM111A, INS, YPEL3, TALDO1, TKT, SORL1, GPC6, GNA11, CXCL1, TYMP, ARSA, MYO1F, ASPH, CPT2, NOD2, GLA, DMXL2, UBTD1, EPCAM, JUND, LILRB2, DNAJC3, PHKA2, STAT1, PLA2R1, GSN, CEBPB, STXBP2, DDAH2, CD86, CTSD, EXT1, CD46, RPGRIP1, PLAUR, DNAJC13, VDR, GALK1, NLRP3, IL33, KCNE1, IL10RB, SLC11A1, P2RX1, DYSF, PICALM, PIK3CD, CD300E, KRT18, CHRNA1, SLC19A1, MICA, PCK1, HNF1A, LRRK2, CSF3R, ALPL, IL6R, TNFSF13, DCTN1, CSNK1A1, GNAQ, C9orf72, CDKL5, CTSS, SELP, SLC2A3, ZNF106, DNAJC5, STK40, GHRL, PECAM1, BRCA1, RBPJ, SIL1, TNFSF13B, FCGR2A, CXCR2, BRAF, TLR5, ENTPD1, CYP4F2, CCR1, BAX, GLUL, RETN, NEU1, UNC13D, APAF1, KLF4, KDM6B, TNFRSF1B, EPOR, LCN2, SULF2

Column: DataSheet1.xlsx-Supplementary_Data3-DOWN-AIDEGs
Genes (226): ID3, CDKN2AIP, KLRB1, F2R, DKC1, GNG2, NGLY1, NPM1, CYCS, S100B, ADD3, SPTLC1, HNRNPA1, SLC25A12, FLT4, DLL3, ADAMTS1, DUSP2, IREB2, TMEM126B, TTC21B, SERPINF1, ERRFI1, GATM, GMNN, SLC19A2, ABLIM1, RAG1, HPRT1, SLC12A2, PARK7, HCN4, CDKN3, LEF1, POLG2, ALG13, EXOSC8, DNAJB1, PTPRS, PDP1, TOP2B, ATG5, MET, MMAA, STX1A, ACTA1, ATP5PO, KCNA3, CEP290, UQCRQ, SMAD3, DIP2C, PSMD14, CXXC5, SCN3B, NALCN, FASLG, PEX3, PSAT1, LPA, TMEM106B, AHI1, RPL15, RAD50, ID2, NANOG, RASGRP1, NCAM1, PMS1, FEN1, PLEKHA1, PLG, KRT5, PTS, ADA, MYBL1, HPGD, BLM, COX20, CRBN, AUTS2, SEC11C, L2HGDH, LDLR, ALG2, PYHIN1, PIK3C2A, MFF, PLP1, PEX12, GZMA, MAGOH, IL2RB, DLAT, PDCD10, SLC25A4, SAMD3, MAP3K7, PXDN, RAB39B, WRN, SAG, MAPKAPK5, MEF2C, CD3D, CR2, PRKCH, MOCS2, TSPAN13, USP1, GSTA4, CD69, FXN, MSH2, XBP1, RPA1, NIPA1, LAMC1, IGF1, MDH1, CDC45, BTG3, NOG, BBS2, NKG7, AGL, CD8A, OPTN, EIF4E, SH2D1A, UMPS, CAMTA1, IFT172, PEX1, CHUK, ADAMTS17, STRBP, MRPS22, IER3IP1, INSIG1, MLH1, GPR171, GSTM3, ATM, GTF2H5, OCLN, AUH, SOD1, YY1, CEP78, MATK, CD7, DOCK10, FCRL6, SLC52A3, CHST2, SUCO, RPS27A, VPS13A, CHEK1, DBI, TCF4, EEF1E1, KCNN3, HADH, HIGD1A, LARS2, ICOS, DENND2D, CNTNAP2, ELOVL4, SASS6, KIF20B, ADAMTS10, TSTD1, PIGA, AR, TPP2, FBXL4, DPM1, BFSP1, CASP3, TXK, DMRT2, NR3C2, SPIN1, CPOX, SUMO1, HINT1, THAP1, SUB1, RAD51C, GCLC, MCM7, PPP2R2B, MALT1, FLI1, DYRK2, ANXA1, RPS6KA6, NDUFS4, UCHL1, SUCLA2, VEGFB, BCKDHB, DPY30, GZMB, RAD21, PREPL, PURA, ISCU, LRRN3, PTH1R, SLC2A1, CLIC3, PRMT6, ITM2C, MATR3, FANCM, PRNP, NUCB2, REXO2, ARL4C, RGCC, SRSF1, SMN1

Column: DataSheet1.xlsx-Supplementary_Data9-WGCNA-Red
Genes (209): TMEM253, C1QA, MYO6, WDR89, P2RX1, ASB9, ZNF213, EFCAB7, COX6C, ZNF479, BAHCC1, RPL34, NCKAP1, TEKT2, KRT23, AOC2, LIG4, FASLG, CAPN3, AGTRAP, ZNF286A, RPL23, PYGM, LTC4S, BMX, GAS2L3, RPL36AL, SIRPB2, AVIL, TSACC, INHBB, ZNF280B, CFL2, HOPX, ZNF30, ANKUB1, LRRC46, PFDN4, H2AB3, LEFTY1, RPL22L1, CENPK, DPF2, COL13A1, GPR179, PFDN5, C20orf144, LSM8, SNRPG, COX7C, ACSL1, LINGO2, GDPD3, DNASE1L2, MMP9, SCOC, HK3, PGLYRP1, CEP295NL, TNNT3, STON2, PRSS8, GZMA, SLIRP, TEFM, ANXA3, RUMY1, TNFRSF9, CDKN1A, COMMD6, CFAP58, SLC46A2, ZNF492, COXFA4L3, GGT5, G0S2, EGF, ZNF208, TSSK4, RPS3A, PRKACA, PADI2, CD69, SOFU1, GALNT14, COQ8B, SPINT1, BEND7, NLRP6, PLIN4, PRR29, BICDL2, PIN4, ASPRV1, LTBP1, TRIM21, ZNF181, FRRS1, RCN3, TREML2, TMA7, SPINK2, OBP2B, MANSC1, CDA, KPTN, HMGN5, RGL3, SLC26A8, RPL17, QDPR, RBM11, EIF2AK3, ODAD3, ALPL, DGAT2, KLRC3, H1-6, CCNP, PLAUR, CBS, MYBPH, CYP4F12, CHRNB3, RIPK3, RPL9, NRCAM, ZNF594, MT-ATP8, SLC6A12, PAQR6, TAFA2, ZFP69, HMSD, RAB20, ADM, ZNF222, CLTRN, B3GALT2, JUNB, MTERF1, CIMAP3, GPR141, DAPK1, WWC1, APMAP, FFAR3, TRPV4, HORMAD1, RPL26, RPS7, PAQR4, SFXN1, TOMM7, ADRA2C, EEF1B2, CETN3, NECAB2, CACNA1E, KREMEN1, PANX2, TOMM5, RLN1, KBTBD8, LCAT, GATM, RPL36A, PLS1, CRISPLD2, GRINA, STAB1, RPS27L, LACTBL1, IFTAP, MME, LIPH, BASP1, ZNF735, TP53I11, SPATA32, ZNF433, COX7B, SLC22A1, CNN1, SRGAP1, CA4, ANKRD2, DRC1, DRC2, CUEDC1, PMF1-BGLAP, FCGR1A, SLC43A3, LRATD2, CEACAM21, MGARP, NCF4, RTN2, MGAM, DEMA1, LRP10, HOXA7, CD52, H2AB2, SPAG8, PLXNB2, RAG1, SHKBP1, LTBR
